Paper: PMC8773741
Gene lists read by software from the paper's tables and supplementary files (Rummagene). Names were converted to human gene symbols, whatever the organism studied; row order is not kept.

Column: cells-11-00268.nxml--Antibody
Caption: in permeabilization solution for 1 h at room temperature and incubated with primary antibodies (**Table 3**)  Primary antibodies for ICC and WBβ-ActinCALB1EN1LMX1NANOGNESTINOTX2OCT4 (POU5F1)RFPSOX2TRA-1-60THTUBB3
Genes (8): OTX2, TH, EN1, TUBB3, SOX2, NANOG, CALB1, LMX1A
